Paper: PMC8255060
Gene lists read by software from the paper's tables and supplementary files (Rummagene). Names were converted to human gene symbols, whatever the organism studied; row order is not kept.

Column: CTM2-11-e473-s002.xlsx-Tab5_Unique_in_Cells-Unnamed_0
Caption: that successfully annotated 15,531 proteoforms, which included canonical proteins and isoforms (Supporting Information Table **S1**)  Tables  Click here for additional data file
Genes (134): CDC25B H2AC1 IL17RC NEDD4 ATRX CHST7 KCNK5 ZKSCAN7 CCDC138 COA8 NFE2 TUBB8B FAM216A PLCZ1 CDT1 SPANXA1 COX10 MTLN TRIM59 KIF4B RIN1 GRM1 HPCA ATP12A ZNF784 DPF1 LUZP4 RGPD3 MICB OAT RNASEK NFE2L3 USP21 APCDD1L ZNF689 CENPW EID2 TCEAL1 DAB1 HROB ACCS BEX3 CDC42SE1 BPNT1 CNTNAP3B SFI1 ZNF879 CAPRIN2 NBPF1 MYRF CFAP184 RBMXL3 FANCA ZNF114 ZUP1 TET2 GJA8 SNAI1 DPY19L2 GNAT2 ODAD4 RAD54L HCN2 SLC22A15 FXYD5 IL5RA NGB MANSC4 PARPBP CREM CYP2A13 ZNF365 NR3C2 HAGHL SLC35G2 ZCCHC14 XRCC3 PCP4L1 TSHR TROAP OLIG1 FYRD1 NFE2L2 GNAT3 HOXD11 KLHL7 COQ10A PSMA7 SDHAF1 APOL4 GNAT1 MSH5 ZNF317 CDC6 RADIL PGBD5 NKD2 ZNF253 TGIF2 ARHGEF33 SCN11A ETF1 PSKH2 MAVS NEIL3 RPS6KA1 TRIM67 SLC39A3 FAM178B CCDC30 ZNF251 MKNK1 HOXA5 PON2 KIAA1210 NBPF10 CFAP210 PIGQ OTX1 CIDEB CCDC178 ZNF30 ENTPD8 TGFA DEPDC7 H2AC7 DNAH11 ERCC6 C10orf90 SLC35D2 MRPL36 SLC25A38 TUBA3C LAPTM4A

Column: CTM2-11-e473-s002.xlsx-Tab7_Validation_melanoma_cell-Unnamed_0
Caption: that successfully annotated 15,531 proteoforms, which included canonical proteins and isoforms (Supporting Information Table **S1**)  Tables  Click here for additional data file
Genes (361): LGI4 SCARB1 UBE2W THEMIS2 MTX2 GREB1 GORAB ZFP91 PPP4R2 HEBP1 MTERF1 ZNF827 MLIP STK10 USP34 CADPS RLBP1 FOXK2 GATAD1 SLC6A13 MINDY2 IGSF11 CBX4 HEY1 NPC1 EPC1 CMPK2 IL16 PRKAB2 CPOX UBXN8 CITED1 TRPV2 DUSP23 ELAC1 RPF1 USP24 TEX15 USP51 LRRC28 FBXW11 FSBP HAX1 CD63 MAP1LC3B PCDHGA2 CDK11A PLSCR1 NEDD9 SLC6A17 LZIC ATF6B ADAMTS17 TMEM101 SSU72 EIF3D SPATA6 AIRIM RNPEPL1 VAC14 SREBF2 RAB5B CDC73 SLC16A6 HEXA TAF7L S100A1 CREBRF CTSL GSTO1 TAF9 DDAH2 ALKBH6 C11orf24 RGS12 RTP4 RPS12 ARIH1 TBC1D14 ASNS SBSN CCN6 RNF113A KLF12 DUSP6 ANKRD54 ABCB9 CDC34 TDRD3 PCTP STX2 ZFAND6 TMEM53 PRXL2B CPEB1 MCOLN1 ABHD6 CYP27A1 FIG4 PPP1R35 PIP4K2A C18orf21 KIF6 GYPC RCHY1 OAS1 POLR3D PLA1A TBC1D10A E2F5 SOX10 KIAA1755 ZNF768 ARMCX1 TOR1AIP1 NAALADL2 CCPG1 PMPCB ETV3 SETDB2 ABI1 HAPSTR1 KRT79 NUPR1 MICAL3 MTUS1 KLF6 PATL1 AKNA XAF1 PAAF1 RBM43 C5orf15 TPPP MRPL44 CNST DLL3 SYF2 RBFOX1 SNAPC5 CCDC154 SMIM13 PPIL1 RGL2 ETV5 ACADS DHX58 LIAS SH3BGRL3 IGSF8 MAGEC2 PLXNC1 SMIM19 AZGP1 PLEKHH2 DISC1 PKNOX2 NDUFV1 PSAT1 PIK3CB LDB3 CYTL1 DDX25 SCD TAP1 SGK3 ST3GAL5 PCDHGC3 PGAP6 SLC43A3 FHL3 E2F6 TDRD7 CTSK RETREG2 CPEB2 RRAGD GAL3ST4 TESK2 HAO2 DNAAF9 GNPTAB HMCN1 BHLHE41 TYW5 CNOT11 SARS1 SFRP1 ENTPD6 GYG2 KTI12 KIAA0319L LIG4 RSL24D1 DAAM2 BCL2 HADHB ANP32E CYP2U1 SOX5 SERPINB1 PPT2 ATP6V0D2 IFIT5 TMEM179B ZBTB24 CSPG4 TBPL1 RTCA MYC BIRC7 AGPAT1 PARS2 SQSTM1 STX1B PAQR8 GAS7 EXTL1 SLC6A15 PMEL RNF13 TFB2M TAMALIN ZFAND5 TPRG1L LETMD1 ACOT12 TSNAX DCT CTSA CRACD TRNAU1AP LZTS1 LSM2 GAPDHS DCLRE1C TAF1C PAG1 MNDA PMM1 PDE4A DPH5 PEX6 ANP32A RBIS QPCT ZNF654 ZMYM5 POLR3F STX1A IRF2BP2 IFI35 PCDHGB1 PAX3 POU3F1 PRKCE DET1 SMIM26 IL1RAP HOXB8 PGAM2 OCA2 NSMCE2 TYRP1 LPIN1 RPS18 MAP1LC3A CDK2 UBE2B ST8SIA6 YIPF1 RPL22L1 S100B SLC35G2 RXRG NEU3 ST6GALNAC3 STX3 JARID2 NPAT RCAN3 CHPT1 RAB20 RNF14 C11orf58 LHFPL2 HLA-DMA SPRY4 SNRPB2 YTHDF3 YTHDF2 ABT1 CA14 PAK1IP1 TYR ACSL3 MREG ELP2 AP5B1 GGNBP2 XRRA1 SNX10 VGF WIPI1 ITPKB ZNF879 INTS9 SAP30L STXBP1 HOXD13 EIF2AK2 ZFYVE27 SHC4 YIPF5 PLEKHA8 ACSBG1 APOE MAN2A2 SGCE REV3L DUSP19 GOT1 MYOZ2 MBNL2 TIMM44 RXRB SPRY2 BAMBI PLEKHA4 PCSK2 SLC27A1 RNF169 SLAMF7 SORBS1 TCEANC2 HOXC9 PARP9 RSAD2 SMIM12 RANBP9 ITGA7 KMT5B MRPL11 UBXN2A OAS2 ITGB1BP1 KAT2B STARD3 SEC22C EN2 LRRC75A HSPBAP1 HMG20B EGFL8 ANP32B HLA-DPA1 SNX24 CDC42EP1 CABLES1 SCML4 UBXN1

Column: CTM2-11-e473-s002.xlsx-Tab7_Validation_melanoma_cell-Unnamed_2
Caption: that successfully annotated 15,531 proteoforms, which included canonical proteins and isoforms (Supporting Information Table **S1**)  Tables  Click here for additional data file
Genes (360): YIPF1 POU3F1 TAF9 CTSA GATAD1 PRXL2B USP34 HMCN1 SORBS1 AZGP1 ENTPD6 RNF113A STK10 GNPTAB JARID2 APOE MRPL44 DUSP19 PRKCE PCDHGA2 RGS12 RPS18 EIF3D CPEB2 PMM1 ZNF827 C11orf24 GYG2 MREG DUSP6 MCOLN1 SLC27A1 TMEM101 OCA2 RPF1 PAG1 STARD3 RPL22L1 ARMCX1 PMEL TBPL1 ELP2 HEY1 LZIC RRAGD RANBP9 KTI12 CD63 TOR1AIP1 IFIT5 RBM43 ASNS CA14 PGAM2 ELAC1 ANP32A SOX5 DPH5 PLEKHH2 KRT79 MRPL11 SETDB2 CITED1 CSPG4 SYF2 IL16 CRACD SLAMF7 CYP2U1 PCDHGB1 MAP1LC3B SSU72 PCSK2 SEC22C RGL2 RTCA LHFPL2 RAB5B NPAT LGI4 RTP4 FOXK2 EPC1 CCDC154 PLA1A ZMYM5 MTERF1 GYPC PAK1IP1 SFRP1 ZFP91 GAS7 XRRA1 ZNF768 EIF2AK2 ABI1 CADPS LDB3 EGFL8 ANP32B RXRB UBXN1 PIP4K2A TDRD3 REV3L TAF1C CCN6 USP51 ACSL3 AP5B1 TESK2 DHX58 HAO2 PPT2 RNF169 CNOT11 NSMCE2 CMPK2 PATL1 C11orf58 ATP6V0D2 RNF13 SLC6A17 PAQR8 IFI35 CTSL SHC4 STX1A KIAA0319L ADAMTS17 CPOX SCARB1 SLC6A13 GORAB CDC34 ETV5 SREBF2 ITGB1BP1 HAPSTR1 FSBP ZFYVE27 GAL3ST4 ST3GAL5 TPPP SPRY4 POLR3F DAAM2 HSPBAP1 GSTO1 MAP1LC3A SNX10 KIF6 TBC1D14 TMEM53 TYR SAP30L SGK3 IGSF8 TAP1 SLC43A3 UBE2B SNRPB2 PRKAB2 ALKBH6 MICAL3 PAX3 FHL3 GGNBP2 SMIM19 RSL24D1 ARIH1 DDAH2 LRRC75A ABHD6 HLA-DMA TSNAX NAALADL2 SLC6A15 AGPAT1 PIK3CB ZFAND6 HEBP1 PLSCR1 PCTP S100A1 NDUFV1 YTHDF3 TBC1D10A CDK11A RBFOX1 TAF7L ABCB9 BCL2 C18orf21 NEDD9 HOXD13 RBIS VGF PKNOX2 SBSN FBXW11 S100B MTUS1 SCML4 SLC16A6 SOX10 DET1 ZFAND5 LZTS1 RNPEPL1 ITPKB INTS9 MBNL2 YIPF5 KMT5B LIAS EXTL1 HOXC9 WIPI1 HEXA RXRG PPP1R35 CDC73 CNST SPATA6 MNDA E2F5 YTHDF2 HOXB8 ETV3 TCEANC2 UBXN2A AIRIM RPS12 TDRD7 DLL3 SERPINB1 TPRG1L ZNF654 MAN2A2 PARS2 CREBRF IRF2BP2 C5orf15 SMIM26 IGSF11 CBX4 ACOT12 DDX25 TFB2M HADHB ST6GALNAC3 TRNAU1AP UBXN8 DCLRE1C BAMBI MYC SPRY2 LRRC28 SMIM12 OAS2 MAGEC2 PAAF1 ABT1 TEX15 IL1RAP SMIM13 RSAD2 HMG20B CDK2 PCDHGC3 QPCT ACADS ITGA7 PLEKHA4 PGAP6 GREB1 CYP27A1 PMPCB STX1B HLA-DPA1 GAPDHS UBE2W PDE4A FIG4 PSAT1 LIG4 SNX24 MLIP PLXNC1 HAX1 SLC35G2 CYTL1 SQSTM1 TMEM179B USP24 AKNA MYOZ2 KLF6 DISC1 TAMALIN SH3BGRL3 TYRP1 RCHY1 THEMIS2 KIAA1755 RAB20 EN2 ZNF879 PLEKHA8 LETMD1 RLBP1 KAT2B NUPR1 TRPV2 RETREG2 CHPT1 STX3 SGCE ANKRD54 CABLES1 GOT1 CDC42EP1 OAS1 PARP9 CTSK ACSBG1 E2F6 STXBP1 CCPG1 SNAPC5 NEU3 STX2 BHLHE41 SCD PPP4R2 ATF6B MTX2 MINDY2 NPC1 CPEB1 VAC14 KLF12 PEX6 RNF14 ST8SIA6 ZBTB24 ANP32E TIMM44 LSM2 PPIL1 RCAN3 DUSP23 TYW5 XAF1 POLR3D DNAAF9 DCT BIRC7 LPIN1
